Paper: PMC11439056
Source: Rummagene, which extracts columns of genes from supplementary tables. Genes are given as human symbols even where the study used another organism, and not in the table's order.

Column: 41598_2024_73441_MOESM1_ESM.pdf-1-ALYREF
Genes (27): CELF2 ELAVL1 ELAVL3 FUS G3BP1 HNRNPC HNRNPL HNRNPM IGF2BP1 IGF2BP3 LARP1 LIN28B MBNL2 PTBP1 RBFOX2 RBMX RC3H1 RNPS1 SCAF4 TARDBP U2AF1 U2AF2 UPF1 YBX1 YTHDC1 YTHDF1 YTHDF2
